Paper: PMC5784569
Source: Rummagene, which extracts columns of genes from supplementary tables. Genes are given as human symbols even where the study used another organism, and not in the table's order.

Column: Supplemental_Table_2_DE_mRNA.xlsx-DE_mRNAs_in_PDAC-GeneSymbol
Caption: Supplementary material
Genes (2258): GPX8, SLC2A6, SLC9A1, RARB, RAB33A, SLC38A3, CC2D2B, DIRAS1, PDE4D, ADAMDEC1, PM20D1, APOH, GRK5, MLXIP, KIF11, NR4A2, IGFBP5, MPHOSPH6, OPRL1, PSKH2, CLEC4A, RAB42, GFRA1, CD70, COL10A1, CD1C, NREP, TENM4, PTCH1, ITIH2, TMEM47, BROX, SLC39A1, FZD2, PSMD1, TRIM50, MRAP, PLA2R1, CAPZB, UBE2C, FOXP2, PTPRJ, CD300LG, TWSG1, ADAM22, POU2AF2, DCBLD1, FLVCR2, PRRG1, LAMC2, NUDT21, POSTN, TXLNB, USP6NL, IL15RA, RAC1, BST2, RIMBP3, CACNG1, CTSZ, SFTPD, OR10A5, NAT1, ZNF624, SERPINB8, RNF213, TRAF3IP3, BCAT2, KRTAP9-1, CHML, ALOX5AP, PGLYRP1, SLC9A5, POLR3K, CD1A, TTC39B, TLR4, TNR, B3GNT9, PHF19, FTL, CSTB, ARHGEF33, CYB5R2, SLFN11, PALLD, COL22A1, L3MBTL3, ZEB1, FCHO1, ADGRB2, NALCN, ATP4A, MT1G, RUVBL1, ITSN1, PON2, FSAF1, PEX5L, TP53, P2RX1, TRPM3, PGF, IFT56, SMC2, CFAP91, MTFR2, CLDN23, CYP7A1, MYOF, NCKAP1L, LGALS1, ABCA5, SPOCD1, DNAJC5B, SCPEP1, IFNAR2, SLC1A1, MVP, WNT5A, ZSCAN1, NT5E, LIN54, LRCH1, TFR2, PIWIL3, GJB2, PRSS50, BCAT1, PIK3C2B, TLCD3B, BUB1B, C6orf132, NIF3L1, CHST6, BCL2A1, ITGB4, KDM5B, NGB, H2AC16, ACSM6, SYNC, ITGB1BP2, HTR4, MILR1, GTSF1, STX6, SBK2, ECE2, ASPM, NINJ2, TMEM179, AP1AR, MRGPRG, LOXL1, TUBB, CPED1, ONECUT3, SEC11C, CCN4, CRYAA, SLC7A10, TRIM31, ABCC10, LMNB2, MALL, NDST4, IL2RG, CALML4, PGAM1, GPR68, SDC1, GRN, HELB, SLC16A1, DUSP18, GLT8D2, TMEM177, CSTF2, HOXB5, ZBP1, KCND2, TSPO, CFAP70, COL3A1, MAST2, DLX5, AP3M2, NOX1, RET, PRPS2, ZNF703, TNFSF11, AEBP1, C5orf15, HOXC4, S100Z, ZNF81, CENPF, LRRC32, NRTN, LRP1, MXD1, HPGD, TMEM204, CCT5, BACE1, ABCB1, ITPR3, RNASE2, OLFML2B, STIL, MICALL2, H2BC3, VIPR2, ZSCAN20, ADGRL2, TNFRSF4, COMP, P2RY14, NUDT15, SLC38A11, SMOC1, PRR5L, IL2RA, DMXL2, PRR16, CFAP276, STMN1, C1orf216, LOXL3, FGD6, PARP4, LRP8, PYGB, BAAT, PCDHB2, GCNT1, SPATS1, PRC1, KLHL29, E2F1, KISS1, MND1, ACBD4, GGT5, KRTAP4-7, CARMIL3, CTBP2, EXO1, H2BC5, ANLN, KCNK3, NCOA7, SF3B4, CKS2, PLIN4, OSBPL3, TOP2A, BEST1, FOXM1, ETV1, PCNA, ACER3, DOP1B, ATP8B4, TNRC18, CRNN, PLBD1, KIF20A, VNN1, SLAMF8, ERO1A, HLA-DQB1, ITGA2, SLC8A2, SLC5A1, FSCN1, P2RX7, APAF1, MUC13, KRT14, RAB34, HOXA3, IHO1, MDK, TRPS1, ERC2, UNC5B, ABRAXAS2, LAIR1, ZDHHC3, SLC6A16, POLR2J2, DPT, CD47, FBLIM1, E2F3, CCRL2, APOBEC3C, HPN, GJB3, SEC13, RAD51AP1, SMYD3, SMAD6, CDS1, TYRP1, MMP14, FANCD2, BAG4, CD160, PTPRO, TRAF2, KIF23, CRLF2, RTN2, SLC16A4, TDRD10, CCDC81, CYRIB, H2AC7, LRRC15, SQOR, THY1, SLC36A1, BORCS8, SGIP1, PLA2G4D, UNC5A, TSPAN15, NLN, FAR2, ATOSB, PLAUR, PRDM1, HERC6, CCR9, RPH3AL, SLC4A11, LY75, GHRH, JOSD2, DDIAS, LHX9, MSMO1, SLC16A3, GALNT9, PI16, MTBP, MTHFD1L, LACTB, PRDM13, KIAA1217, NTF3, CERS6, STEAP1, DUSP11, BCAR3, CYSRT1, MRNIP, MYRIP, VAV1, NTRK2, KLHL38, CSF2, ZNF532, GBP3, KCNN4, TRIM34, DTL, MACROH2A1, PNPLA7, F2RL2, DDX60L, RIMS4, MSH5, SPON2, ZFP69, AP1S3, FRMPD3, IL21R, WFDC2, SUCNR1, METTL4, BCAS4, SPINT1, SNAP23, RUMY1, FAM184A, CYP27A1, DRC12, ZNF367, ASAP2, SIK2, ZNF311, TNFSF13B, DUX4, RGS13, COL5A1, GAPT, LCN2, ARHGAP1, ADO, SIPA1L2, PNPLA6, ANGPTL4, SLC22A23, ACSL5, TMSB4X, PKDCC, TNFSF13, MCM6, GAPDH, CTSS, ALX4, CPAP, SLC24A3, FGF20, ANKRD53, BGN, FUT4, MSR1, HMCN1, C2, BHLHA15, PDCD4, CTH, TXNDC9, SYTL2, TPBG, SEMA6C, AKR1B1, FRMD5, SPAG5, HMGA1, WNT2, ESCO2, UBE2E2, FAM9B, EYS, S100A6, PARP14, DOCK5, SPC25, COL12A1, ELK1, TAGLN2, TAOK2, TOR4A, CDH7, BBS12, NUAK1, MTUS2, PLAAT2, FGF12, OR1M1, OR5H1, STON1-GTF2A1L, AOX1, HS6ST3, AKR1B15, CDC25B, DCK, SH3KBP1, CYP11A1, PLA2G15, SLC2A1, RSAD2, YWHAH, MICOS10-NBL1, FNTB, C5orf34, VKORC1L1, RRBP1, GOLM1, CABYR, OLFM1, HLA-C, PTPN22, PAPLN, TPM4, TRIM21, NUSAP1, HS6ST2, FGFR1, USP2, NIBAN1, XRCC4, CERS4, GPR161, RNF207, LZTS1, PRG3, APOBEC3F, SORD, SUSD2, ZNF107, CDYL2, TAC4, SERPINB11, LGI3, GBP5, RASGRP2, BRSK2, DOCK10, DLX4, HOXA2, USH1G, USP29, PHACTR4, ADAMTS12, PARPBP, CEACAM3, NOX4, TEP1, KRTAP10-3, MYO1F, SULF1, SYNDIG1, SYT12, FAM81A, NRK, HOXC6, SLCO2B1, BIRC3, SLC16A14, SCYL3, IFNGR2, GARIN5B, CLTB, KITLG, DOK1, SIDT2, PLCB2, CAPG, FGFRL1, TMEM50B, MAPK11, FMNL1, BMP4, CDCA7, MC2R, CAMK1G, WDR93, DIPK1A, APOBEC3G, TMEM79, MT1B, CYP2C19, ATAD2, PPP2R2D, LIMS1, COL7A1, PTPRR, LPIN2, PEDS1, AVL9, VASH1, LMAN1L, MCU, FZD1, PLXDC2, EDIL3, PTGDS, GBP1, MOXD1, CEACAM5, MCM4, TNNI2, HLA-DMA, F5, SLC25A24, ALOX12B, MR1, ABRACL, PTGIR, NPM2, FAM168B, NCF2, IRF8, UBL4B, GLI2, MAST4, CRACD, LHPP, CATSPERG, FOXF2, LGALS9, CDH6, VDR, CST1, PTGS1, ELL2, AMPD3, AMN, SIM2, SACK1E, SPRR2D, FAM107A, TMPRSS4, CLIC3, TMEM176B, MINDY2, FOXL1, TYK2, BIK, DOCK8, PDPN, BICDL1, ABLIM3, CLHC1, IP6K2, CRYGA, KCNC1, KIF14, IL1RN, RASAL2, OR5A1, GPHA2, ZNF365, SP110, DIRAS3, HPSE, SHISA8, GNMT, AMMECR1, ECM1, KRT23, ATRX, HMGB3, GALK1, LDLRAD2, RPP25, CLDN6, CD55, CENPU, MOV10L1, IGFBP3, KRTAP4-3, ADD2, MGAT3, RTP4, VCAN, PARP12, TRIB2, IL17B, DNAH12, ELAPOR1, YIF1B, H2AC6, PIGR, NLRC4, ARMH4, LILRB4, FAM217B, IRAK2, AHI1, SLC25A43, PABPC4L, IGFN1, ARL6IP1, CDH11, STX3, FAM135A, PRAM1, SPATA32, PPARG, ANKRD24, ARHGAP21, OR2B11, TIPE2, SIRAL1, ALPK2, OR2T4, TAPBP, ANKFN1, CYB5R4, CYP2S1, OXTR, CYP4F3, AXIN2, CST6, H3C2, RAC2, CENPE, CST2, SLC16A5, SFN, HLA-DRB5, FBXO32, PGP, TMEM44, ANKRD34A, KRT78, ARHGAP11B, OR11H6, CD68, ACTN3, OR8G5, CENPK, ADAM28, ISG15, NEB, HMSD, PTPN7, MSANTD3-TMEFF1, SMG9, VCAM1, LYN, SCIN, HOPX, NUCB2, ZNF669, MGLL, PGM2, MX1, FFAR3, PCLAF, MYO1G, CEACAM1, TP53I3, APOE, CMPK2, TWF2, DLEC1, FAAP20, KCNH3, RP2, GAD1, SACK1D, SNX29, WIPF1, TLCD2, NEURL1, LST1, NES, SLC41A1, GRAMD2B, MTPN, CACNB3, PCDH20, SLC6A20, NMI, HAND2, CAPN5, CARD9, LPAR6, SNTG2, LCTL, MET, ASPHD2, ZNF592, ERRFI1, SLC17A5, CEMIP, ESCO1, BICRA, GNAI2, COL4A2, CDNF, SLC39A14, BTN2A2, SPTLC2, OASL, STC2, PLCG2, LIPH, ENTPD1, ZNF80, PRDM8, KNL1, TOP6BL, OCIAD2, MMP7, TM7SF2, LGALS4, STAT2, DKK3, SAT1, FCGR2A, S100A16, CCL7, SLC37A1, E2F7, FCGR3A, BTK, BMP2K, NDE1, MAD2L1, GAS2L3, CD33, COXFA4L3, FAM234A, FGF17, ADAMTS6, SLC43A1, SELPLG, PLEKHH2, PAQR4, SLC36A3, RAB31, GOLGA8A, RASL11B, ARHGAP27, CCDC74B, GCNT3, SRGAP2C, NRP2, BPIFB2, LAP3, UBE2Z, HS3ST1, DHRS12, SAMD9L, TMT1B, FLT3LG, ITGAV, BAX, SPRED1, ANXA2, DUS2, GJD3, SERPINH1, PARG, ZBTB32, CA13, RESF1, TACSTD2, HLA-DRB4, GRB10, PLAU, KLF7, RRM2, SGO2, MX2, ERN1, ITGB5, FANCA, NLRC5, ADORA3, ARHGEF11, HHLA2, BORA, BMP8A, SLC29A3, HMGA2, EPOP, OR13C5, TNFRSF10A, LGALS9C, KANK4, DDX60, IFI30, MTMR11, TMEM176A, CYP2C9, TIMP1, RUNX1, KRAS, SQLE, SEC14L4, TRABD2A, GOLGA6C, NDNF, HCK, ITGA11, TRPM4, SHISA2, ARPC5, SCGB1D2, MAT1A, BEX2, EGLN3, SEMA6D, SHROOM3, SLC44A2, SRD5A1, DKK2, LIMK1, PREP, NIPAL4, SRPX2, ZDHHC20, KCNK9, ATMIN, TGFBI, CDH3, H2AC25, NOD1, ZC3HAV1L, GDPD3, EDNRA, LAIR2, CASP1, ZNF333, CATIP, SLC2A5, ITGA10, DOK3, CLIC5, C14orf180, IRF2, VMO1, RAD51, TNFRSF14, DPYSL3, EPHA1, FUT6, ATP8A2, IL36R, EPHX1, CBX8, CPPED1, RNF212, PYCARD, EMILIN2, OR51E1, EGFL6, SULF2, PHLDA2, LCE1A, ZNF185, SLC40A1, NTM, NQO1, SGPP2, SERPINB9, SPAG4, CDCA5, COL24A1, SKAP2, DPY19L1, PITX1, GPR88, RFPL4A, ADORA2B, ADGRG3, LAMP5, HELZ2, CHD1L, MRPS27, SLC17A4, PTTG1, GALNT5, SLC46A3, ARPC1B, ITGA2B, GLRX, SSH3, LRRC25, ARSG, PIK3CG, TOR1B, EPS8L1, BRCA2, PRTFDC1, HLA-DPA1, KIF1A, CBLL2, KRTAP2-1, DHRS9, FHAD1, KRT19, SOAT2, TM4SF19, GK, C21orf91, AHR, OSBPL10, GALR2, TTK, TRIM6, IER5L, CLCN5, TMEM52, TAGAP, GLYAT, SIX1, HES2, RPL39L, KIF15, CCNB2, PLA2G4E, TNFSF10, TRPV2, GSG1, TPRG1, TIFAB, CARMIL2, FHL2, IRAG1, ADGRG4, MIS18BP1, TNFSF9, KREMEN2, ZC2HC1A, SIGLEC7, JAK2, ASB2, KPNA7, SH3PXD2B, NFE2L3, DYNLT3, SFTA2, JADE1, KIF20B, COL5A2, TMEM255B, CMTM6, CMTM8, MMP17, ENOX1, ANKRD50, GPHB5, TASL, KYNU, HHIPL1, VOPP1, HLA-DQA1, CENPL, SLC16A9, CTNND2, CRAT, SH3PXD2A, ZFTA, TMEM132A, CBLN3, FUT5, ANKRD20A1, HTATIP2, TTC28, ZNF496, DUOX2, ITGBL1, USP17L2, IFNGR1, CLIC1, IFITM3, TTLL9, G2E3, GSKIP, GAS2, NPL, DCSTAMP, CENPM, KIF4A, PKDREJ, TBK1, ATAT1, MEX3A, PDK4, SCGN, ALOX5, PLEKHS1, OAS3, MT1X, DENND1C, SLFN13, CCNG2, KCTD16, CLIP4, MIA, PFKP, PSMB9, SGTB, MSN, RAB32, SIGLEC1, MMD, USP18, ODF4, EIF5A2, POGLUT2, CELA3A, ARHGAP11A, LCP2, STUM, KCTD5, DCAF4L2, CHEK2, BNIP3, SLC44A5, SP140L, HOXB6, BPGM, LRFN4, FIG4, MYL12A, SUSD1, FSHR, ULBP2, IPO11, COL4A1, DKK1, GANC, SLC16A12, RABIF, PMAIP1, CENPP, GALNT14, CORO2A, NPHS1, TMIE, PRDM5, ATP10B, ZBED2, JPT1, SH2D1B, PLCB3, SERPINA1, TTN, ETV7, PALB2, ALDOC, TNFSF15, VLDLR, GJB4, HLA-E, CORO7, ZNF497, PODNL1, ERN2, STARD4, PKD2L1, IFI44, NCAPG2, LEF1, MANEAL, FBXO2, CENPH, ARPC4, TMEM108, TUBA1C, RPS6KA4, NCAPD3, TRERF1, RTN4RL2, NAAA, SLC7A7, TEX14, SNX20, FITM1, ADAM33, FCGR2C, MICB, EFNB2, MYO1E, ETV2, PPFIA4, USH1C, GALNT4, ARHGEF2, LIFR, LPAR3, DTX2, PDGFC, HAVCR2, STX7, CIMIP5, FIBIN, CRIP1, SLC38A6, PLCG1, SPECC1, C1QC, ALAS1, MREG, PASK, DCPH1, AOPEP, BIN2, PTGER2, MATN3, ASTL, LRRC3, PMCH, ENC1, DTX1, NRBF2, SHCBP1, TMTC3, LAMA3, BLNK, FAM151B, MAMSTR, QTGAL, HACD4, PIGW, SCGB1D1, S100A3, SPAG1, CBFB, TIMP2, KCNV1, IL18, ADAM19, RAP2B, ZNG1F, ZC2HC1B, SEMA7A, INF2, GPSM2, H2BC12, PABIR3, ZNF438, CLDN2, H2AC17, GLCE, WDHD1, CD84, FGFR4, RHBDD3, GAB3, THBS2, GINS4, EVI2B, PRDX1, KRT16, APOL2, STEAP2, PLEKHA7, CCDC170, CDX1, PPIP5K1, ARHGAP22, FOXP3, ANO7, HK1, OR5F1, IGFBP7, MLLT3, RBMY1B, OR51I1, HAPLN3, PHACTR2, CFL1, NEDD4L, SHISA5, NAA16, LRRD1, DRC9, FLNA, ZNFX1, NUDT1, SFXN1, ARHGAP26, CIITA, KLF5, SHISA4, SLC4A7, IGFBP1, METTL18, SIGLEC14, FAP, TFE3, CSGALNACT2, DOK4, PLPP4, H2BC18, POLE2, SLC6A14, SLC39A10, TET2, ALDH1L2, H3C4, ARL9, SP5, NMU, CXXC4, MYB, CCNB1, CMTM3, ARHGEF1, HAS3, FLVCR1, PARD6A, PIEZO1, PIF1, CHI3L1, ANTXR1, GNGT2, SIGLEC10, CSF2RA, IZUMO4, MAP3K12, UBE3D, APOBR, P2RY6, H1-1, CARD6, RIPK3, GLS2, LARGE2, PLXNC1, SLC12A2, MMS22L, MYOZ3, CARMIL1, KRT6B, PML, ENPP1, ADAMTS17, EPHA4, SLC16A6, SAMD9, BEX5, CPZ, ACVR1, GTPBP2, ST6GALNAC1, AGT, EPHX2, C16orf89, TMEM45B, TLR6, MSC, ZNF668, FAM20A, ARHGDIG, PHYHD1, CCL26, APOL4, TUBA1B, MT1H, TCEA3, CKAP2, TANC2, PURG, COL1A1, NRG2, CELSR1, RIGI, HSD11B1, TLR7, UACA, TPM2, NT5DC2, INTS6L, PRLR, DEPDC1B, NAALADL1, CAVIN2, MKI67, CDC14C, STK26, TGM7, OR1E1, ARL6IP6, CCDC177, ZSWIM3, CA4, EPSTI1, TRAPPC14, DACT1, GSX1, SSX2, CLDND2, INHBA, SANBR, KIAA1549L, SLC35D4, MCOLN3, VMA21, ADAM8, TAOK3, CALM2, C1QTNF12, ACTN1, ERCC2, CDYL, REEP3, CKAP2L, GASK1B, NABP1, BASP1, HOXB3, IL20RB, CSF2RB, ARGFX, FMNL3, TLE6, PRR21, FIRRM, KRTAP11-1, ACOT7, MARCKSL1, PAK3, IFIT3, MICU1, SLC37A2, RUMY4, LRRIQ3, PRDX4, TBX3, MOSPD1, SPINT3, TMEM200A, OR1L6, CP, MT1A, NCAPG, RAD18, ST8SIA4, HLA-G, ZWILCH, DLK2, XXYLT1, CDH13, CTHRC1, UMOD, ACP5, TPO, FGF1, HLX, DIO2, HSH2D, KCNQ4, TLDC2, STAC2, FBXW12, GRIN2D, TMEM63C, TCP10L, DMD, GSC, VSNL1, TM6SF1, C18orf54, IHH, S100A14, SPC24, PLCD3, PTPN9, LUZP2, ADORA2A, STRA6, RNASEL, TBC1D2, CPNE7, BTN3A1, LOXL2, TACC3, IFRD1, CHST11, NCF1, LPCAT2, KRT85, MAOB, SFRP4, CEP128, TRIM11, ZSCAN16, SEC23A, KIRREL2, PAK1, PROSER1, MELTF, ABTB2, BPNT1, FNDC1, UBE2L6, JPH3, RNF183, APCDD1, BTN3A2, ZNF184, PARP9, ITIH3, MCM2, NRSN1, PPFIA2, KATNBL1, HYLS1, PPEF1, REEP4, MYL10, LBH, MT1E, RGN, FAM3D, FKBP11, TMTC2, CTSE, EHBP1L1, GRAMD1B, SMC4, PLK4, KIF7, DYNLT1, ERO1B, H2AC19, PBK, GALNT10, ANKRD37, STAC3, PROC, MFSD2A, SLC22A8, TMSB10, TMEM86A, RUBCN, TSPAN3, NKX3-2, MKNK1, GABRG1, SLC12A8, PLAT, RAB26, CD58, COL8A2, OIP5, CXCL10, AQP8, PGBD5, CHST13, GIMAP2, ACTR3, FMOD, DISP3, CENPW, TCN1, ST3GAL4, APOL1, CLDN18, NME8, DCTN5, HK2, CANT1, TNFRSF21, HNMT, RABL2A, USHBP1, BID, SLC17A9, CBFA2T3, H3C11, IDH1, ANKS1A, GNPDA1, DNMT1, TMEM26, LIX1L, SASH3, PAX7, LONRF2, ISLR, SYT8, WRAP53, ICMT, UCP2, CDK1, PLIN5, CCL20, S100A11, BTN2A1, KRT9, VILL, BEND3, RASGEF1A, LRATD1, COL8A1, TESMIN, IKBKE, TGM2, ARHGDIB, CXCL16, PARVB, UBE2T, ABHD17C, IRF7, IL4I1, CPLX2, SSMEM1, DISC1, MAT2B, CTSC, TMC6, TMEM273, OR2F1, DARS2, HLA-DMB, EMB, CLSPN, KCNJ8, CAVIN3, TRIL, CYP2C18, VSIG10L, HYDIN, VAC14, RASGEF1B, PSAT1, MMP3, APOC2, PTPRH, CSMD2, SUPT3H, HSD17B11, HLA-F, CAP1, ADAM12, IFI27, AHDC1, SPINK8, GCHFR, ABI1, LTBP2, ANXA13, RNF126, CD300LF, DAPP1, HBA2, SEL1L, CCDC88B, STYK1, KBTBD8, OR1L3, MDFI, C3orf80, CCSAP, RGS2, APOL6, RRAS, SV2C, RACGAP1, MEX3B, PLSCR1, PRXL2B, TRANK1, MMP2, DENND2D, RBMS2, FZD7, CANX, EMILIN1, CGREF1, MNMIP1, TNIK, RGS1, ACP3, ALDH1L1, SARDH, SERPINB5, PKM, SLC6A6, TFEC, ADGRE2, FMO3, C2CD4B, TMEM221, CENPA, TAS2R31, KDELR3, ADGRA2, TIGAR, SIDT1, CDKN2B, SLC52A3, PTTG2, MMP11, MALT1, H2AC13, NCEH1, IL23A, H3C10, KCNJ2, RFX5, ANXA3, SSX3, SYT6, FAS, ANKRD33, IRS1, C5orf63, PATL1, ADAP2, PKIA, TEKT3, CTSB, WNT10A, CDR2L, ABCC3, COTL1, ADGRF1, SLC7A2, HS3ST3B1, CPNE5, MNDA, TLR2, TSPAN5, DOK6, AHNAK2, CCNA2, LTB, OR52I2, CACNA2D4, FIGNL1, NR5A2, FOXQ1, CIDEA, DEDD, UBASH3B, PTPRN2, C20orf141, CASP8, PLCE1, CIMAP1B, LY6E, S100A10, ACBD5, MMP12, ARHGAP42, KDM1B, TMEM154, MST1R, KIF6, SEMA4D, CDC25C, KLK6, TGFBR1, TMEM33, MLKL, AKR1B10, SIX6, CD9, TXK, RGS19, SDCBP2, KRTAP10-6, ISG20, HS3ST3A1, DHFR, GMNC, MXRA5, GPBAR1, ABCC1, BCL11B, NUF2, MFGE8, ANTXR2, LACTB2, GPR137B, CKLF, TYROBP, SH3BGRL3, ODAM, PRODH2, NRAS, KLHDC7B, CDCA4, C4BPB, FBLL1, RAB4B, FCHO2, NPY1R, IKZF2, FOXS1, DUOX1, SYT14, RTKN2, PCDHB10, STK38L, MRGPRX4, IGSF6, NATD1, ADAM9, TAFA5, PCNX2, TSPAN8, FAM186A, GCKR, XAF1, HEPH, MT-ND6, MFAP3L, GPX2, SPATS2L, MPZL1, FAM120C, PLS1, TMPRSS9, CLEC7A, HCCS, MAP4K4, BCAS1, NXT2, GATA3, CATSPER1, SYT3, BRAF, DGKH, CALHM5, PPM1N, STX1B, TRPM2, PHTF2, MPZ, BUB1, UNC79, SCIMP, SULT1C2, MYD88, KCNS1, NFE2, PIGB, HLA-DRB3, C1GALT1, DOK7, RARRES2, CENPO, CDR2, DHCR24, COLGALT1, GCSAM, OR6K2, IDO2, ANOS1, ROR2, NOD2, FPR3, IRF9, CBR3, ALS2, ABHD3, SEC14L2, LRFN2, HMMR, CARD11, CCDC110, PCDH7, SCARF2, ABAT, E2F8, KIFC1, CPA4, ABR, ELOB, H4C12, TRADD, SLC25A45, F2R, ADAMTSL4, CRISPLD1, ARPC2, NPPA, POF1B, SIX4, SGCD, LMO3, NDC80, CTSD, GINS1, BTG2, RAP2A, ACAT1, SPARC, RASA4, BMP1, RGS10, CSTA, SPX, BIRC5, PROB1, ZKSCAN4, PSMB8, FAM124B, FEN1, FANCI, CPNE8, ADGRD1, KRT28, WDFY1, PLEKHB2, SLC18A1, AZU1, PRODH, PGK1, KNTC1, CPT1C, MMP1, POC1B, RFTN1, GNPTAB, RSPH6A, C1QTNF6, ISM1, TGFB1, PLEK, CDCA2, H1-5, FXYD7, SP6, TRIM59, ITGA1, LMNB1, HELLS, ZNF544, STK38, PPFIBP2, EPDR1, ITGA3, FERMT3, CTTNBP2NL, AMIGO2, LRRC45, STRC, SEZ6, ADCY7, OR2B6, SPTB, KIF18A, CORO1C, HLA-DRB1, HBQ1, LMO4, PCDHGB1, ZWINT, HJURP, EIF4E1B, TNFSF4, LMO7, GPX1, TNN, UBD, ZNF521, CXCL5, PPM1M, PRAG1, POC5, GAMT, TMC7, DOCK2, FXYD5, AGBL1, EXOC3L4, PYDC1, DMBT1, CNKSR3, KLHL6, NCK1, H3C15, AFAP1, DISP1, TAF1A, ATRNL1, HSD17B7, TNFRSF11B, SMPD3, PDE4DIP, ABTB3, LTBP1, MSL3, MFAP2, ATP2C1, GTSE1, OR56A4, CIRBP, IFI44L, IFITM1, SPRED3, CPAMD8, APOLD1, FIMP1, ECT2, ARL4C, IL1RAP, TAAR2, SUV39H1, TAP2, NPAT, RASGRP1, MOB1A, CXCL3, OAS1, SFT2D2, GEN1, CELF4, ST6GAL1, UNC80, NADK2, WDR33, CORIN, LXN, RNASE3, SLC23A3, SULT2B1, DLGAP5, CD180, DEFB4A, PTGER4, PELI2, FHDC1, ITGB6, STMN4, MYL12B, MYLK, OAS2, WDR1, RAI14, FOLH1, RNASE1, TUBB3, H2BC11, CDT1, E2F2, ANO1, GINS2, KLB, RGR, PRR13, NOBOX, CAPN8, CEP97, CARD16, ARHGAP4, KANK3, APOC1, RAB44, BEGAIN, BST1, IL27, TAP1, NSMF, RFLNA, HOXB2, PNPLA3, IQGAP3, PACC1, C2CD4C, CEP55, NEK8, H2BC21, TMEM156, GDF10, SMCO2, EHD3, PIK3IP1, GBGT1, CEP170, FRRS1, ADTRP, CLRN3, CCKAR, TRIM15, IFIT2, OR2T5, CLEC5A, RCC2, NPC1, EFNA5, CDCA8, CASP10, ADGRV1, ME1, TPP1, HIP1, CXorf38, MEGF6, HRH2, FXYD1, SPACA3, CDCP1, VASP, SUSD3, MELK, OR51B6, SSR4, TYMS, SLC4A1, TLR5, SLC25A25, PTCRA, RYR2, MCM3, RAP2C, RHBDL2, GM2A, SNX10, PLEKHH3, AKR1C3, CD300C, PTAFR, TPK1, KLRG2, YIPF2, CHSY3, FADD, SMPX, PITPNM1, CFAP57, CACNA1C, CTSK, SFXN5, ATP2B2, ARMC9, ANP32E, TMEM87B, CFAP300, ITGB7, GPR19, FCGR2B, NRCAM, ERI1, PPM1L, MXRA8, PRM1, P2RY2, GLDN, CDKN2A, KDM4D, NHS, CHRD, C3orf70, IFT20, SPP1, CAMK2N2, IGFL2, MAP6D1, TLR10, ADAMTS14, GPR50, RUNX2, TNS4, DYRK2, KRTAP5-4, RARRES1, CCDC68, B4GALNT1, AKAP4, FBN2, GSDME, HSD17B8, PGM2L1, ZNF774, NAGA, CUX2, ULK1, UNC5CL, GPNMB, GDNF, SLC2A9, PHGDH, HLA-A, ACTB, HENMT1, GBP2, TAF5L, OLR1, PARP3, MT1M, TMPRSS3, OLFM4, TRIM14, SERTAD4, PPARGC1B, CRYBG2, IKBIP, YWHAZ, C9orf152, SCO2, BTBD10, NEUROG3, CEACAM6, SLC44A4, BLM, PABPC1L2B, CALU, FN1, ELF4, RAD54L, EPHX4, AURKA, ATP10A, CALD1, POLA2, SLC16A13, MLPH, MOAP1, HKDC1, HSD17B6, LGALS3, LGMN, LUM, ZG16B, GDA, COL4A5, ADCYAP1R1, SDK1, LAMB3, SOWAHA, SIRT7, SLC45A3, FAM174B, C11orf42, AGAP2, H2AC8, GLI1, SLC15A3, CCDC57, SERPINI1, EFNB1, STAMBPL1, SLFN12, TRIM22, CABIN1, BANK1, RCN3, HVCN1, CCDC89, PSPN, PLCL1, HSPG2, XYLT1, H3C7, B3GALT4, KLHL5, SNX16, TRIM47, CASK, DBNL, ELOVL6, CDKN3, IL7, CDH23, LAT2, CHST1, ADAM10, B2M, FAM181B, LPAR5, PSMD6, B3GNT3, LRRC8B, PLAAT4, MARVELD1, FLRT3, APOBEC3H, GNB4, HTRA4, MBOAT2, SIGLEC12, CD53, TIAM2, MYCL, PDLIM7, GLCCI1, POM121L12, PAIP2B, CLDN4, HTRA3, PLEKHN1, GMIP, PLAC8, TMC5, CCDC33, PDSS1, PTTG1IP

Column: Supplemental_Table_1_DE_lncRNA.xlsx-DE_lncRNA-cis_gene
Caption: Supplementary material
Genes (1072): DNAJC11, CECR2, MYO18B, LLGL2, CRHR1, MSR1, ECHDC1, SYT13, MLLT6, LCT, SERPINH1, SHANK2, RASGRF2, WT1, TTLL5, NEDD4L, PCDH7, FBXL19, IL20RA, KCNC3, PNPLA2, BCL3, BMP2K, NARF, TMEM92, RAB29, GTF2IRD2B, SLC12A2, ACBD4, COL3A1, SRSF4, HMGA1, TNKS2, MYLK4, UCK2, CARHSP1, SIX3, POTEG, KCNK6, TLR5, SP100, FCRL6, UBE2V2, LAT, TRIM2, BMF, TNFRSF10A, PHLDA3, COMT, FOXN3, ZNF608, DNAH17, NFYC, NGFR, LYPLAL1, ADAMTS16, TSC2, SFXN5, TLR2, ODF4, LYNX1, QTMAN, NCAM2, OSBPL2, ZNF107, CENPO, ABCC4, CDKL1, TEAD1, ABHD12, TMOD3, TIMM10B, SH2D4B, ROBO4, CEP152, KRABD5, ST3GAL3, ARFGAP3, FAM171A2, AQP12B, SLC12A5, SLC22A23, POLR3A, GCN1, CHERP, TIPE1, BACH1, PAIP2B, NDUFA6, TPP1, TNFRSF14, FAM111B, TFAP2A, ZNF84, CD47, KRTAP7-1, DYRK2, EBF4, CDH5, MINDY2, SALL2, ETNK1, VSTM2B, NEGR1, NCAPD2, AIG1, AGRN, VTN, CHRNA4, ZFAND5, TSC22D3, LMNTD2, MBL2, WDR25, ZNF583, APOC3, BCAS3, CACNB4, RPH3AL, SNX24, PAK1, MAPKBP1, DDX39B, ZNF585B, PLA2R1, RIPK1, GBP1, TNFRSF13B, QRICH1, OBI1, DMD, EHMT2, SLC5A1, SERPINB9, INHBA, RFLNA, VLDLR, CRAT, LRRC75A, MT1F, FBXO39, TMCO4, RUNX1T1, RDM1, PAX8, RO60, RPL23A, FOLR3, CCN2, HAS2, DSCAM, TXNRD1, BICDL2, STAC, LRRC40, NTN5, KSR1, SACK1A, CHD8, SRPX2, B3GNT7, KMT2C, DEUP1, DIO3, MFNG, G6PC1, TOP2A, NAPA, OSR1, MESP2, FBXL16, TLR4, KIF26B, MYO1D, PROM1, NPC2, CALD1, NFIA, KIAA1614, HMGB3, TMED7-TICAM2, CXCL5, RAB6A, TRIL, FAM90A1, NR5A2, DIAPH3, CHUK, THSD7A, TMEM221, PAK3, SHROOM3, CXXC4, SHB, MACC1, ATXN1, TMF1, HSH2D, TLX1, PMAIP1, CLSTN3, TMEM102, ZBTB44, RSAD2, ASRGL1, GOLGA8A, CMIP, PDHX, TSPAN16, FAIM2, ITGA10, CCDC116, FOXC2, ABR, CTLA4, NADSYN1, CXCL6, BTNL2, F2RL1, TGIF2, CCKBR, RHOBTB1, RAD51, TPBG, CD46, SLC9A1, SPARC, ZBED3, HNRNPA3, IKZF4, PXT1, TCEA2, AHNAK2, PIP5K1B, PNPLA3, SYT6, ZNG1A, TAP2, IGFL2, COXFA4L3, CTNS, UBXN10, LARP6, STX18, SNTB2, RAI1, UNK, PAQR8, AP1AR, TAPBPL, PCBP1, DLX2, TTBK2, SPTLC1, IQSEC3, CREG1, NNT, ITGA2, GIMAP8, SLC24A3, FSCN2, IGF1R, WDR75, SECISBP2, XPC, SPATA13, PABPC1L2A, ASB1, SPAG5, KCP, INF2, GRAMD1B, SIGLEC6, TUBB2B, SSX2IP, UBE2W, ZNF528, KCNE3, FBXO32, BTN3A3, SIT1, MYL9, MBOAT2, CACNG6, MT1A, PON2, BDNF, PRTG, KAZN, CTNND2, DLG2, BAIAP2, DNAJA4, DGKH, CCNY, TMEM144, LYZ, DLG4, DYM, HM13, SLBP, GGTLC2, SLC20A1, CLPTM1, DTX4, NAALAD2, KLHL9, CCNJ, DLL1, CASP5, NOTCH1, SSR2, SMC2, TCF7L1, CHLSN, NAT1, ZFTRAF1, ZEB1, ATXN2L, SACK1B, LRRC24, FBXW7, FLT4, MAPK9, MYCN, FAM187B, PLIN4, HEY2, ERN1, ERRFI1, PRAMEF25, CDK2, CASTOR2, AFG2B, RNF135, BRI3BP, ITSN2, WRAP53, P2RX7, NRXN3, HMGN4, RHOT2, H4C15, AKIRIN2, MAPK15, CCDC54, NOCT, ANXA8L1, ZNF195, LRRC10B, CDH15, ZDHHC20, MFSD11, ACTN1, CTTNBP2NL, SUSD3, MUC20, DNASE1L3, THPO, MARVELD1, FTO, HSBP1L1, MT1E, KLHL2, OXT, EMILIN2, PSCA, PRKAR1B, NOX5, RPRM, BICRA, BCL7A, MTDH, TMEM222, GATA2, KCNJ4, ZNF730, AKR1B10, PRRG1, RUNDC3A, SLC16A1, ZCCHC12, CEP85, MZT2B, NR2C1, HERC1, SNRPN, HSD11B1, RAB2A, GPR173, SLC2A9, CNR2, LIMA1, GRM8, MYH11, ACP4, PRICKLE2, GPR65, LDLRAD4, DDX6, RAPGEF1, WDR81, OXR1, PML, RBM33, COL5A1, CCNF, PLA2G2C, NMT2, FOXF1, CLCN5, SNX29, RNF186, GLIS3, AMER3, ADAM12, CSK, DGCR2, SARM1, MIDEAS, TCERG1L, IL36RN, IFITM1, STX6, TUBA1A, TMEM38B, KMT2A, SAMTOR, GREB1, EDRF1, SLC68A1, OOEP, KBTBD4, CDCA2, IGFL1, CAPN1, SYT7, HHAT, ADAMTS12, CAND1, TRHDE, GMPR, EZH1, RNF24, ARL8A, GFOD1, PEDS1-UBE2V1, CPNE1, TIPIN, CLPB, MBP, FXYD6-FXYD2, EFCAB5, S1PR2, ALDH3B1, TRPC6, SNX30, CNKSR3, SUV39H2, HOXD3, APOD, CDKN2C, HOXA5, STIP1, PCLAF, TIAM2, ITGB1, NCKAP5L, STARD10, PAK5, ACOT11, NOP53, TNPO1, FYN, CAPZA1, TBCA, ZBTB41, DOCK5, SMCHD1, NFKBID, CHML, DUSP9, TNFSF10, TMPO, CBFA2T3, CAMK2G, HOXA9, C16orf82, SLC71A1, SLC38A6, ZC3H12A, RNPEPL1, UNC5B, SFMBT2, HPSE, ZFPM1, RERE, HOXA10, AP5Z1, S100P, RUVBL1, MVB12A, ABCA4, PHC2, CHST9, IGSF3, OGFOD3, ZHX2, LMX1B, ZNF99, ADA, TRIM43, GRAPL, PAX5, RPLP1, BAAT, TMEM242, PIWIL3, SLC13A4, DNAJC8, MYO1B, RBPMS2, RPTOR, C1RL, VSIG10L, LINGO1, SERINC5, ZSCAN31, PATZ1, TTC39B, IRF2, ADD2, OSGIN1, SMIM23, GPR50, TNFAIP3, HOXA3, PPARG, EFCAB13, DRAXIN, CALU, HEPH, TMEM109, FGFRL1, CUEDC2, ZFP69B, KLHDC1, MAT2B, ADGRV1, APOC1, ESYT1, EIF2AK4, HOXC9, PMM2, IGSF9, LIF, PDCD2, UBQLN1, MAZ, CDH1, LRCH1, ARHGAP11B, TNNT3, COLEC11, LPIN2, PBX1, PRPF31, TRMT61A, WRAP73, ABTB3, BCL11B, SIK3, ADARB2, SLC39A11, TMPRSS4, CKAP2, GAS6, TBL1Y, FADS1, VOPP1, ACAT1, FAM20C, L3MBTL4, NHERF2, MATR3, NUCB2, FCMR, ISLR2, ALPK2, DLGAP4, PDE4D, RPL14, EBF3, ARHGAP26, TRIM69, ASB15, MTUS2, FOXD1, MNX1, RUNX1, C8orf44-SGK3, ADGRA1, MEST, MYO1E, MRPS30, ZNF337, PADI1, TMEM64, HEATR6, XYLT1, TENT4A, IFIH1, SLC25A53, SLC28A3, SLC29A1, CEBPA, DLGAP1, UBTD2, RGS3, LRP8, BMAL1, PLCB3, ATG2B, IPO9, PIK3R6, ATAD5, PHYHIPL, BRD7, PABPC4, SEMA3F, LMTK3, PHKA2, CSTF1, TENM2, GPR137C, IGF2, RTN3, FREM3, CENPN, HTR4, PTCH2, IGFBP7, CLK3, TGIF1, DISC1, SYT2, STS, ARL4C, ARHGEF15, LEF1, FABP5, IL15RA, USP4, IDO1, PCED1B, DSC2, RAB4B, MLIP, FAM156B, ZCCHC24, ACTR1B, CALCB, TSPEAR, XKR4, SRGAP3, CEP250, CTDSPL, NUDT3, CD58, AP1S1, SF3A2, SETD2, HTR2A, ADAM22, TOR1AIP2, CLSTN2, TM9SF2, MR1, CFC1B, LRRC28, STARD9, NFE2L1, CYP4F3, HECW2, TGFBRAP1, GYS1, APOBEC3B, XKR5, RTL1, ARHGAP44, BST2, SMG6, AGPAT5, DRC12, LMF1, ANKRD30B, CDC50A, OPRD1, CBR1, COTL1, PALB2, FMN1, FBH1, STAU2, DNAJC27, DOT1L, GBP4, POLR1E, MMP1, RNF126, OLFM4, PDE6A, CACNA2D1, ERG, CLDN14, SDK1, LST1, ZNF267, LSG1, HCAR1, AQP2, TLCD4-RWDD3, RNF166, OXGR1, HEXA, NEFL, GLI2, PLXNB3, THY1, CCDC57, GNAI2, DNM3, PROK2, PTPRJ, DNAJC18, PKIA, RBM15, PITPNB, TAF12, SPATA31D1, MAGI1, NFAM1, RCC1, CENATAC, CHAT, PAN2, KRTAP5-7, RNF168, ZBTB7C, MFAP3L, FAS, MTFP1, CNOT1, CDK14, MACROH2A1, JPT1, B2M, CIMAP1B, MELTF, PIEZO1, TSPAN9, REXO1, ELOVL6, DRD2, CABP4, TULP4, DCTN1, TJP1, RAD18, PTEN, DMXL2, PARP6, TMEM132C, SLC38A5, IRAK3, GRIP2, DPYD, GBE1, RBM25, DOCK4, COL4A2, BEX1, KIF21B, GMDS, MCPH1, RTP5, VPS36, ZNF366, CHST8, CCNB1, ETV1, MNT, ANKFN1, NQO2, GLT6D1, WNT11, TBX3, UNC93A, SP9, NFAT5, EBF1, RB1, PAPPA, FOXL1, POTEM, KIF11, EYS, LCN6, PRF1, SUSD1, EDNRA, CALY, FGF14, SH3PXD2A, SULT1A3, TRIB2, SFTPB, UNC5C, KCNU1, SHMT1, CENPE, LAS1L, DHX8, C1GALT1, GML, MARCKS, ZMIZ1, TOMM40, IRS1, TFEB, LAMA5, LRRN4, KRT81, SKAP1, ZMYND8, HELLS, AZGP1, CLIC3, TNFAIP8, SLC30A4, FOXP2, HAND2, SLC2A5, NKX3-2, PPP1R16B, SPDYE3, ZNF772, ZNF521, FAT3, PPP1R1B, LMOD1, FBLN1, TRPM2, PI4KA, STMN1, ENOX1, MTHFR, PC, MICAL3, DAD1, ZNG1F, RIPOR2, TUBB3, PTPRN2, SPECC1L, ST3GAL4, FGF1, DMRT2, ABHD12B, EN1, PTPRR, TTLL7, LCP1, CLDN23, BBS12, MASP2, ZFP14, SPEN, TMEM165, AHI1, HOPX, KLHDC10, PDE4DIP, SLCO2B1, FAM114A1, SNTG2, LAMA1, SPN, ELAPOR1, SLC19A3, SP3, CATIP, VEZT, USP3, TSPAN3, SLC6A6, NDNF, ADAMTS2, CHMP6, BACE2, SLC35F3, VAV2, TMEM191C, FADD, LILRB4, ID2, IFT122, CHRNA3, SARDH, HOXD8, ZNF213, CLMN, RBFOX3, RRBP1, MYL5, NPIPB3, TBXAS1, NOX3, TEX2, TNFAIP2, FIS1, IHH, CPNE5, MPP7, BLCAP, NKAIN4, FEV, GRIA3, VCAN, MMP12, BACE1, WASHC4, RAD51AP1, TMEM220, ENTPD1, ACTB, ZNF281, ERBB2, NDUFA9, XIRP1, PPFIA2, BPHL, POLR3F, DNAH3, GUCY1A2, SLC25A21, KLHL3, ALG9, SLC13A1, PAAF1, PACRG, KIF27, CLYBL, UBL4A, SERPINB1, SGTB, DLX4, CCR9, STK32C, TMPRSS11F, TRMO, CDKN1A, CHTOP, NREP, PRR5L, LONRF2, TMEM250, CEACAM1, BBIP1, GRIA2, CCDC18, ITIH5, YAP1, CHST11, THSD4, PEX5L, CAMTA1, LIMS1, ATP6V1C1, MZF1, PPP1R26, S100A10, SYTL2, VSIG4, GNB4, HINT1, KIF20B, SLC38A3, LHX8, SPTAN1, POLG, CD109, NEURL1B, CEACAM8, GRIK4, FAM167A, CD200, ADAMTSL3, HLF, SLC25A29, PXDC1, P4HB, KRTAP9-3, RCC2, ARHGAP39, MYLK, KLHL6, SUGCT, UBE2I, ARHGAP15, EIF5AL1, KATNIP, MANEA, GABBR1, NPDC1, TWIST1, TDRD5, IFITM10, ABCA3, MYOM3, FZD1, GRHL3, MYH9, TMLHE, KREMEN1, PDGFRL, GDNF, LY6E, OPRK1, LPCAT2, TMEM256, MAEL, ADGRB2, ADCYAP1, ARHGAP40, WSB1, ADAM8, PDLIM2, SMIM11, PDPN, ACY1, SMPDL3B, FGFR1, ZP2, YY1AP1, SNX27, LRRC4B, PCNX2, H2AC19, CDC42EP1, SPINK4, TTN, MICAL2, PLCG2, BICD1, FOXN1, BCAP29, ATP2C1, SLC38A2, MEIS2, SNCA, PLEKHA2, AKR1D1, PMS2, GTF2E2, FBXO31, CEP83, B4GALT1, ZNF490, PRAMEF8, FRMPD3, TRAF7
